Gene lists read by software from the paper's tables and supplementary files (Rummagene). Names were converted to human gene symbols, whatever the organism studied; row order is not kept.

Genes (2437): KRT86, ZNF488, ASB2, KIF23, GRAP, AKR1A1, NDRG2, CTSC, BAHCC1, ERLIN2, ASPH, RASGRP2, ZNF443, BAG4, ENOX1, GNB4, LRMDA, SLC1A4, SNX20, TRAF3IP3, SIRPB2, PUM3, IQGAP1, HMGN1, FGFR1, RXFP1, PSD3, PRG2, ZNF275, STAC, STON1, RASAL2, NDC1, SFT2D2, CLIC6, MT2A, OMD, TPX2, HIP1R, SLITRK5, FLVCR2, PRR7, TRIM34, ITPR2, PLCB2, NOD2, AKAP12, PPIF, PMCH, NUP98, STAMBPL1, FBXL19, AKR1B1, CCDC93, PDE1C, IGFBP5, TGM5, CDH7, SLC28A3, DTD1, ZNF70, PLEKHB2, NME1, WDR49, SLC2A6, PKD2, CILP2, PPP1R16B, ANXA3, KRABD3, VWDE, ZMYM4, METRNL, NEB, ZCCHC17, CHST13, ADAMTS7, LDAF1, SARDH, BIN1, POGLUT3, MX1, TCF7L2, MORC4, THY1, NHERF1, RNASET2, CRISPLD1, EPS8L2, KLHL23, STYK1, EMILIN1, RECK, ASPM, GBP3, RIMBP3, LY75, GIMAP6, EEF1AKMT1, MT1F, THSD7A, SUSD1, TBC1D9B, JCAD, CACHD1, HNRNPDL, MMP2, FUT7, ZNF90, FAM168B, LILRA1, SEC11C, PAPSS1, OXER1, CCNJ, GPR63, HAPLN4, SACS, PSMB8, PVR, NTNG2, TRAM1, PYGL, COTL1, HMGN2, TNPO1, LYST, HLA-DMA, ZNF85, AHRR, SEMA3C, GRAMD2B, SMARCA1, ARHGEF6, KIF5C, ZNF681, HUWE1, PDSS1, TNFRSF8, ZNF43, PHGDH, ESYT2, MAFK, RBP4, RAB15, EPX, UBE2C, ZNF718, STMN3, SNX7, UHRF1, GPRIN3, ZNF215, ZNF492, PFKP, ACTG1, SCN2A, SGMS2, CLEC6A, ANXA11, ADGRA3, ZNF169, NBPF10, PSRC1, ADCY9, FAM111B, COPB2, MYO1G, SMCHD1, NOTCH1, CYSLTR1, SDK2, IPMK, TM4SF1, CBX2, TFEC, OCLN, RAB9B, TGFBR1, BRIP1, LTB4R2, AEBP1, NEK10, CYRIB, SEC24D, FANCB, ANXA1, LIPN, PTP4A3, C9orf43, ASB14, PRG3, FAT4, ADRB1, SCHIP1, AKAP7, PKP2, MBNL3, ZNF503, TNFRSF10C, ABHD17C, SNRK, CDK1, IL33R, ZDHHC23, PLIN3, RNF34, RAB11FIP4, SLC20A2, DYNLT5, FAM43A, DGKZ, ZFHX3, CCNYL1, TOX, EVC2, MYO5C, UBE2W, PI4KA, C5, MAN2B2, DCHS1, FAM91A1, SIMC1, TCEAL6, ARSG, ACTB, MCM6, PLCB1, PRR11, BASP1, ODF2, BATF, IRAG2, TMEM33, SNX30, ZNF462, KLRG1, C16orf54, SMAD6, LTC4S, POU2F1, SLCO4C1, OTULINL, PRIM1, RANBP1, GATM, WIPF1, ZDHHC15, DISC1, NFXL1, SLC39A14, GABPB1, FOXK1, RAP1GAP2, SLC29A3, INPP1, CASP4, CRMP1, DCLRE1C, PCDH12, PAK6, TUBA1C, RIPK3, SH3TC1, TMEM170B, ENC1, KIFC1, MYO1F, CASP7, TRIM61, PMEPA1, BACE2, ARPC5, CYP1A1, TLCD3A, STK26, STING1, PRKCH, SERPINB8, SAAL1, LIN7A, TSPAN16, ZNF100, PWWP2B, PARP1, E2F7, ZNF813, WDR17, ARID3A, NMB, SLC66A3, ANKRD35, ZNF347, FAM169A, CMTM6, KCNE5, BCAS4, SMYD2, KRT81, PAGR1, SH3RF1, TASL, SNX22, PRR5L, TBC1D2, SDF2L1, GPR160, DNAJC10, ADPGK, SLC5A10, TLNRD1, RNASE3, SSR4, CCDC3, TPM3, PGAM1, LUM, SRPRB, SHANK2, STARD3NL, DENND11, OPN3, DDAH1, SPCS3, UCHL1, GATA2, RBM28, ITGB2, RABEP2, EXOSC2, TBC1D2B, PLEKHA6, CSTA, BEND6, CLEC12B, KMT2A, PPM1F, ADGRG5, KRT1, DYTN, PCLO, INPP4B, PTMA, COLGALT1, PLXNB1, DTNBP1, HTATSF1, MEX3A, SLC35B1, MELK, CLEC2B, CDK6, MRTFA, TTF2, HLF, RFLNB, TUBB, PPP2R2B, MAP4K1, OASL, FBXO41, ABCA13, APBB1IP, AMN, HELLS, CLU, CHML, TUT4, CEBPE, ACTN1, EFHD2, DAGLA, RUNX3, SERPING1, LATS1, ARHGAP27, ALOX15, ZNF709, PATJ, NAP1L2, C10orf105, LNPEP, MAGEE1, SOCS7, DNMT3A, PPIP5K1, ZNF35, PPIB, DNAJC5, CYTIP, TUBA3E, ECT2, TRAT1, NQO1, PRDX3, FBN2, HBB, RASA2, IL2RA, GPSM3, LMNB2, P2RY14, TOE1, HBEGF, C12orf75, MICAL1, SPATA6, SSH2, HOXA7, ZBTB8A, IL3RA, SPTBN1, RFX2, SLC25A30, CCNE2, TMT1B, LMO4, PTPN7, RHOH, ARRB1, STK33, F5, CKAP2L, TRMT6, HEPH, LMAN2, CD302, HS3ST3A1, STXBP5L, HCK, P2RY10, MAP2K6, HCST, BLTP3B, ITM2A, DOP1B, CLDN10, CD74, SLA, ELF1, LAIR2, CCNA2, FADS1, FLNB, RNF168, ZNF20, TMEM156, FCRL2, FCHSD2, MARCKSL1, AMPD3, NDST1, TAGAP, CCNB1, NEDD4, KLF5, CD300LB, ZNF280B, PITPNM1, ANKDD1A, SERPINB9, SV2A, EXTL2, TRIP13, LRRC18, PTPN14, ICOS, PADI4, HSPA12A, ATP10D, BCAP31, PTX3, COMMD8, NCAPH, SLC12A2, ACTR2, ABCA3, ATP6V1C2, PTPN6, NUDT3, HIP1, COL2A1, FUS, ADGRA2, TNFRSF18, IL17D, M1AP, LCOR, PAX8, IL4, GRAMD1C, MMP15, ETV4, SLC27A2, ATR, MAML2, FREM1, IL6R, PTPRC, TYRO3, RTN4RL2, PIMREG, SMAD7, MCOLN2, GTSE1, CENPF, SEMA3G, CAP1, CTSW, ATP10A, NRIP1, BMX, CEP170, GPR137B, PFKL, KCNMB4, DOCK5, CBR3, SPNS3, BMPR1B, NPAS1, PNKD, ANO7, CDCA2, MSN, CEP78, FAM174B, MYOZ3, POGLUT2, CCDC88A, S100Z, ATPSCKMT, RBBP8, PRKCD, PRDX4, DBI, SPIRE1, CCL23, HLX, MSH6, EMILIN2, HELB, HMOX2, BCAM, ZNF835, MAD2L1, ARMH1, TMEM144, MNDA, NOTCH2, GRK3, RAI1, PAQR8, HSBP1, KCNC4, RAB33A, DUSP6, TIMELESS, ARL11, RFC2, FMNL2, TTC39C, GPR27, ANP32E, DIPK1B, STON2, TMED3, NHSL2, TRDMT1, SLC39A6, AP1S3, HVCN1, TNRC18, CAVIN1, ZWILCH, CSRP1, TIMCC, DDIAS, LPXN, HSH2D, P3H3, DCLK2, CSK, SLC4A7, SASH3, EMB, RASL10B, CSRP2, MIXL1, PRDM8, OXTR, ZNF135, QDPR, WWC1, COL14A1, GINS1, SOCS3, CLGN, TPD52L1, CHST14, CCDC149, BEND4, ERN1, PRELID3A, TMIGD2, CST7, SPDL1, ATP1A3, TSPOAP1, TXNDC11, WDR4, SRGN, ANXA5, CHRNA7, PSME2, SCD5, DOCK1, KPNB1, CKMT1A, TNNT3, MEI1, TTC24, CCR2, SH3KBP1, STIL, TXNRD1, RABIF, DHX15, CNKSR2, KIF18B, ZNF354C, NCAPG, SPRING1, BRCA2, ILDR2, ENPP2, BMAL2, ITM2C, TIPE2, TES, ADAM22, EEPD1, STOX1, TIRAP, RASSF5, CPNE2, NUCB2, ZNF608, RHOBTB1, SAE1, QRFPR, IFNAR2, RAI14, SLC23A2, ODAD2, IL12RB1, KDM1B, KIAA1958, PJA1, NAV1, PLK1, ME2, SLC2A5, HOXB5, DEF6, TMSB10, ABTB3, ATP8A1, TPM4, NPTXR, NAAA, CD101, PYCARD, PCNX1, POP1, PLA2G4A, KDELR3, INHBA, ARHGEF17, PLAC8, CSGALNACT2, SMIM3, ITGAE, ATP13A2, ZNF460, SMO, COMT, DSCC1, ANKRD44, DBNDD1, DBF4B, PHACTR1, MACROH2A1, SLPI, NIPA2, ZNF823, COL24A1, SDR42E1, ZDHHC24, SPATS2L, NEK2, HTRA3, NHSL1, TNFAIP8, CD19, MT1G, HAPLN3, ADGRL1, S1PR1, ZNF445, RRN3, UBQLN2, CDC42EP3, LYZ, F3, PGM2, ANKRD22, INCENP, IL4R, LRCH2, RCSD1, VAV1, LST1, CEBPA, PARVG, NFIL3, CXorf65, B4GALT6, RNASE2, ZNF484, PLEKHA7, STXBP5, ACTR3, CDKN3, RPP25, CSF3R, ADAM28, B3GNT8, PLEKHO1, PLEKHA2, SERPINB6, RPS6KA5, PGK1, ABCG1, ETNK2, NFKBID, STK39, NNAT, NXF3, PARM1, C21orf91, DNAJC18, FLNA, AP1S2, CCSER2, KNSTRN, RGS14, ZFP92, LCP1, TCEAL3, PTDSS1, XRN2, POPDC2, OAS3, RHOU, CACNA1D, CCSER1, SPATA22, KLHL13, DIAPH1, SV2B, RUMY2, SIPA1, PPM1G, IL16, BCR, HOXA5, HSPA4, MND1, AZU1, MAP6D1, ZNF141, DDX43, UMODL1, TTYH3, TM7SF3, GPC1, TMTC4, FNDC3B, YEATS2, BRCA1, POFUT4, SYT1, MTFR2, CD200, GNB3, PPFIBP1, GPR174, RIMBP3C, BST1, IGLL1, SGK3, NAALADL1, SLC27A4, LIF, PLK2, STOX2, SYNGR2, CORO2A, S1PR3, TMEM273, EDARADD, TPD52, AMOTL1, MYB, GBP1, COL5A1, CYP2J2, OAS2, GINS4, CLEC4D, KCNS1, TEX15, CHEK2, TLR9, GDAP1, HOMER3, LGALS9, OIP5, OPRL1, TMTC2, ZNF124, NTRK1, FOXM1, HLA-DQA1, POLA1, ARSD, COMMD7, HOXB6, FBXW10B, KPNA2, AOAH, PM20D2, SNRPG, HEG1, FAM111A, TMED10, SLC25A10, CLSPN, GLI2, GPA33, SH2B2, CLN6, TRH, SWAP70, CAPN14, NOSTRIN, SLC4A11, PDLIM7, QPCT, FKBP2, TRIM71, CD38, ZMIZ1, UPP1, RIN1, PDXP, HDHD5, CALCRL, FUT4, RASSF2, CLPB, BTN3A1, SLC19A1, ZNF253, CACNB4, SLC38A1, MFAP4, RGS19, ALG8, HAUS7, SMC2, PLCXD2, SGPL1, USP54, KLF7, PCDH9, TMEM158, TXNDC12, SPI1, IRF5, NOG, PLAGL1, CLMN, DMXL2, C1orf21, MEX3B, SLC25A32, MAN2B1, ZDHHC16, MAPK11, MFAP2, HESX1, ZFP37, ADAMTS1, NOMO1, GADD45B, STUM, AURKB, ZNF883, NR6A1, ST8SIA4, ABHD3, SLC20A1, ZNF660, HLA-A, RIMBP2, GPR157, TRRAP, LFNG, ZNF93, TLE4, TSPAN3, STARD9, PCOLCE2, ICAM3, PHTF2, TMEM92, MRC2, ITPR1, LPCAT2, HDAC9, ENOPH1, TUBA1B, MFSD1, LINGO3, C5orf34, FAM171B, CUX2, ATAD2, TMX4, GORASP2, ERP27, IFITM2, ZNF154, ZNF267, SLFN12, AIF1, IL5RA, KCNH1, CASKIN2, NPW, CBFB, MLKL, PRMT1, TRIM14, SEMA4F, H2AZ1, MEGF6, MPP2, UBA6, USP1, FOLH1, TMEM229B, TUB, LTB, SLC38A10, ULK4, CHRDL1, DIPK2A, AFF2, SYT11, MLLT11, RPGR, CLMB, JAKMIP2, RTN4R, CDYL2, ZDHHC13, DPYD, TTC9, TRIM22, ITGA1, DENND5A, SYK, KRT8, ZNF736, RASGEF1A, LMAN1, MPZL2, PLB1, DNAH11, ST3GAL5, SOX4, MAPK6, SOAT1, PXN, DSE, TRA2B, CIP2A, TET2, NTSR1, LONRF3, CLEC5A, FCER1A, EFTUD2, ARMC5, B2M, GLI1, LRRK1, NAP1L3, VASP, TAOK3, KATNB1, IL2RG, ATP2A3, LGALS9B, ANKRD18A, ASF1B, ALOX5AP, DENND3, CYP4F2, MANF, PIP4K2B, ACKR3, PNPLA1, ITGB8, TMSB4X, SPAG5, POU2F2, CAPNS2, ZNF609, P2RY8, ELFN1, ITGAM, TMC8, KIF4B, IGFBP6, TMEM200A, GGH, SESN3, H2BC9, CITED4, SLC8B1, GALNT1, CHRNB4, KIF20A, FKBP11, SMPDL3B, P2RY2, ZNF486, NUDT11, CRACR2A, DNAJB11, POLQ, ESYT1, ZMPSTE24, HIVEP3, TMED9, FABP5, POTEE, IL2RB, STAT4, DCPH1, GALNT12, SLC26A8, SLC8A3, TOMM40L, WRNIP1, KCNE3, PTPRE, EYA3, DTNA, CFAP119, GPX7, CD180, VNN2, LARS2, SPARC, AGO1, CD200R1, NPR3, FCRL1, REPS1, PDGFD, KIF7, PALM2AKAP2, PLPPR3, FRMD3, EPB41L3, TMEM154, TEKTIP1, HPCAL1, PXYLP1, CHRM2, SAMD10, SLC35C1, GPRC5C, CYYR1, GYG1, SLITRK4, PDZRN4, NACC2, CLCF1, FRY, ERCC6L, PLCD1, KCTD15, TNIK, UXS1, AVPR1B, BCL9, DNAH3, SNUPN, SIRPA, CALB2, SLC9A7, SSH1, C22orf15, CCR8, PXDN, GPR12, RRP1B, AKAP5, JAM3, GRK2, HTR1F, PXK, OSGEP, CLSTN1, GCNT4, KIF11, AFAP1L2, NOMO2, SIGLEC5, CCDC134, MACROH2A2, CDH24, ZC3H4, ARHGEF18, NEIL3, ROBO4, SSR2, F2RL1, STAR, FOSL2, ZNF799, IKBKE, CFHR1, CENPO, SSPN, ADAMTSL4, HSPA5, HPGDS, CRHBP, TMEM106A, EMSY, ABR, CD34, MGST1, ARHGAP25, AGO3, HHEX, PGAP1, UBE2E2, GMFG, ARMCX2, HMGB3, PDE7A, ARHGAP11A, ZNF831, MAN1C1, TDRD7, ST3GAL4, VSIG10, CALU, CSE1L, CPNE7, PER2, CD300A, SEC61A1, TCN1, P3H1, PFKFB3, AURKA, DTNB, SCAMP1, CIB2, CDK18, BACH2, ALG10, CLEC12A, PLAAT4, PTGER2, POLA2, CDK2AP1, ZNF675, EEF2KMT, HERC5, ATL1, CHST7, SHF, ROBO3, SMAGP, MLEC, CARD9, ECM2, INSYN2B, VDR, SEC23B, CCM2, MVB12B, TOP2B, GBP5, NETO2, EFCC1, ZNF551, PIK3CD, BEGAIN, IFITM3, TRIM16, LRFN3, GPSM1, SLC4A3, VLDLR, PREX2, NCAPD2, GMPPB, HOXA3, TREML2, LAX1, RMI1, PHTF1, AGPAT2, BIRC6, LRRC34, SLC18A2, LONRF1, PSMB9, GNPNAT1, CYB5R4, PLEKHF1, ERO1A, KCNA6, SUSD3, TNFSF4, GAPDH, ABLIM1, HS3ST3B1, ZNF41, ATP8B4, RAD54L, NSMAF, CXCR4, BTBD9, TNFSF14, NUP205, SRGAP3, DZIP1L, STK10, ZNF792, EVI2B, TUBA1A, GPR85, SCUBE1, PTAFR, SPNS2, PSTPIP1, FBLN2, CELF1, CDCA3, C19orf38, RASGRP1, MECOM, CTNNBIP1, BICDL1, HSP90B1, POLR3B, TOR1A, CCR7, ARHGAP9, NUDT10, JHY, NPDC1, ARHGEF5, FGD5, RAB20, TRIM9, RAD18, SUV39H1, CELF2, TRIM62, GFRA3, CD200R1L, GPC2, ACVR1B, GLIPR1, UBTD2, RIMKLA, PGRMC1, SLC27A3, GPR55, NCAM2, MYO18A, TFAP2E, ZNF438, GPR162, CYP7B1, COL4A1, TRIM47, PLOD2, S100A11, NEGR1, BCL2A1, SLC31A2, MATN2, CREB3L2, EVL, IFITM1, ANLN, FSD1, ZNF670, FCGR1A, SLC16A2, DBN1, NCR3, TMEM123, ZC3H12D, FIGNL1, SEC61A2, LPAR1, LSP1, TCF19, CD8B, EDEM3, CXCR1, HASPIN, MAPKAPK3, GALNT18, TMED2, NEURL1B, SPINDOC, NT5DC2, PTPN22, PDE4DIP, FNBP1, HRH4, UNC13D, MROH8, ICMT, CYSLTR2, ZNF853, L3MBTL4, WDFY4, HOXA10, PDE4D, IL17RA, OGN, CDC6, PRDM16, LAT2, STON1-GTF2A1L, NANS, CDC25A, PARP8, HGF, TDRD9, RASSF3, MSI2, ABL2, NECTIN2, TAF1A, GLIPR2, CMTM4, MACC1, ESR1, IMPDH1, ZNF366, MFSD6L, PIWIL4, SEC23IP, STT3B, INPP5J, GPR132, CD79A, ANKRD6, SCN3A, LDHA, MDK, TSLIG3A, TYMS, KCTD10, CENPA, SLC24A1, HK2, XBP1, FAM81A, SCAMP5, NIT2, RAD54L2, LUZP1, CDCA8, PALLD, TEK, EXOG, SUCNR1, MT1X, DOCK11, UBTD1, EIF4E3, ZNF682, TMEM71, CAPG, GRAMD1B, ITGB7, KIRREL3, CD48, ALCAM, SEPHS1, GCNT1, PLAU, LRRC3, NR1I2, CHRNA6, TAP2, ZC3H12C, SKIL, SPRY4, CFL1, SH3BP1, MATK, USP28, IL1RAP, SIPA1L2, AMOT, BAK1, HNRNPR, TAF15, SNX18, CDCA5, RBM11, DDOST, RRBP1, GXYLT2, IFI16, ERG, SLC22A15, CCDC88C, LMO7, SIRPB1, PROK2, DOCK10, SIPA1L1, SLC2A9, PEBP1, CYP4F11, LRP8, PRKD3, ARF3, CEP15, DPYSL3, FPR2, CHRNA10, MIF, DPP3, NUP188, SLC75A1, TMEM150C, SVOPL, RNF125, MYCN, CEACAM4, SULT1C4, ID1, SUN2, ITK, ANPEP, CD52, CA13, KIF2C, CHDH, SFXN4, EVI2A, SLC38A12, PTPN9, CDH26, VPS18, LRRC59, NCKAP1L, NEMP2, HSF5, PRUNE2, GMDS, TARP, RAB27A, NUDT15, TP53I11, DUSP3, POP5, INAVA, SMCO4, CYB5B, GUCY1A1, FANCG, GPAT2, ROPN1L, DTWD2, FSTL1, DIAPH2, PTPN5, RELT, TRERF1, KY, RAPGEF1, PRF1, PRTN3, ZBED4, VAV3, LRRC1, CALR, GALNT3, ADAP1, ADGRG3, MMP17, C4orf46, SLC27A6, PEA15, PTTG1, MAP7, WDR54, TLR1, PRKG2, EFNA4, MCM3, CDCA7L, PTPN1, SIRPG, KIF21B, CD96, NDC80, EML4, PCBP3, PLP2, GPI, STAU2, KCNK5, GRAPL, TXNDC17, MX2, RPN2, FAM151B, CNR2, LPO, CYFIP2, NUCLEOLIN, KHDC1, CLIC1, MS4A2, PLEKHG2, SH3BP4, ADGRE1, SH3BGRL3, TIMP2, HAAO, RAB43, SYPL1, KCNQ5, ST3GAL6, NEDD9, OAS1, DPP4, EPB41L2, MYO5A, SIRPD, SERPINA1, DDAH2, SLC36A4, BHLHE40, ARAP2, SLFN11, DIRAS1, SEMA4D, XKR3, IL12RB2, UGP2, LRPAP1, RUSC2, GPR32, ICOSLG, TMEM268, DIPK1A, HPGD, DUSP5, DIS3L, RAVER2, CIITA, MPL, LY6E, STX3, STT3A, SEC63, CANX, TMED5, SEMA4A, CCNA1, VASH2, SRPK2, QSOX1, APPL1, MAGOHB, CARD11, CBX5, NCF4, CYP11A1, DLGAP5, HYOU1, SLCO5A1, MACF1, XKR5, NAA38, P4HA1, SSR3, IGSF9B, CHCHD7, ABTB2, PLEKHO2, VNN1, PAWR, LGALS1, RCOR2, EAF2, SYNE1, DNMT1, PBDC1, SORBS3, SPDYE8, PSMB10, RFWD3, GPT2, ZNF439, IL1B, NLRP2, ZNF469, NBEAL2, SRPRA, TGFA, CPXM1, MLC1, ARHGAP26, ENTPD7, CD44, RAD54B, GIT1, WDFY2, EIPR1, RRM2, CENPP, HEATR5A, JAK3, WDCP, GPR65, GPR3, WDR1, ADRB2, TDP1, SYTL1, DOCK8, UGDH, RNPEP, FAM124A, MRAS, PAG1, CALM1, GJA3, BEND3, CHRM3, SLC6A6, ERO1B, AKNA, SCAMP2, BMP1, ELF4, CD79B, CRELD2, ARMCX1, RRM1, APBB2, ELN, GGT5, ALB, PHLDB2, NOCT, RCC1, TSPAN2, TMPO, BRCC3, ALDH7A1, HPS5, TMEM109, BACE1, CRIM1, NUP50, SGO1, ZG16B, KIF15, SEC23A, CTHRC1, CCDC18, RAB5IF, TNFRSF1A, MSRB3, SPIN1, SHANK3, ARID5A, CNN2, HHAT, UBASH3B, PPIH, EDEM1, PRKDC, NRM, SLC22A4, DPAGT1, MAPK12, FAM180B, PTGER3, CRABP1, ERAL1, DOCK2, SOX18, GLYCTK, PRTFDC1, SMARCB1, ARPC2, CDCP1, ATP1B1, MCTS2, GPSM2, ZBED1, VAMP5, SNRNP25, ASRGL1, TOP2A, NKAIN2, NUDT8, PTGFRN, SLC35F2, PREX1, HLA-DOA, MKI67, MAP1A, ASPNAT, ZNF114, STMN1, RHEX, CEP55, SHCBP1, SLC35B2, PLCG2, BICC1, C1R, SQOR, ADA, SPINK2, ETV6, LIG3, KRT83, CORO1A, BLTP2, MYORG, ZNF22, APP, OBSL1, SLAIN1, RBBP9, RGMA, RAD9B, MYH11, HLA-C, SH3RF3, PLD4, ARHGAP11B, PTPRCAP, CMTM3, ARHGDIB, NKG7, IGFBP2, CCDC126, REL, CARD16, ETHE1, AIF1L, PRAM1, DEPDC1, ELK3, ADAMTS14, EMP1, MRTO4, EVC, ANGPT1, PIK3R1, MCTP1, APAF1, LPAR3, EIF2AK3, ZNF737, HJURP, PLK4, NFKBIE, SIGLEC12, UNC5B, TIFA, CYP4F22, CLEC3B, BATF3, POLE, CYBA, CBL, CAPN11, MPV17L, TMEM106C, MDGA1, ATP1A1, TUBB3, BANK1, SLX4IP, DEPDC1B, SCARA3, RAPGEF5, DACH1, CASP2, GMEB1, PTPRM, CH25H, GSTP1, LAIR1, RALGPS1, ACOT11, CENPI, TNFSF13B, GEMIN4, STIMATE, GLB1L2, FGF13, BARD1, GTF2A1L, RBPMS, AMDHD1, ZNF521, ITGA5, KBTBD11, DPPA4, MAGED4B, CXCR2, TNFSF8, RETREG1, FAM151A, PRR13, ZBTB41, PFN1, IFI44, CD33, EPS8L1, ANKRD13A, CERCAM, POMK, KHDRBS3, IGSF10, HK3, SLC25A22, DHCR24, TRO, SLC35B4, SLFN5, CR1, SMIM24, KIF14, IFFO2, ASCL2, TMEM132E, MGA, CSF2RB, LRFN1, USP13, DCUN1D3, PMM2, KANK1, LPAR4, DNAJC1, MAGED4, GANC, TRAF3, AKAP13, CEACAM21, FBXO5, DOK1, IKZF2, FKBP7, KCNAB2, GFM1, BZW1, MT1E, GRIK5, GALNT14, IL9R, CASP1, SOX13, SIPA1L3, FIRRM, ZNF385A, TBC1D1, E2F8, ANXA2, HOXA6, HLA-DRA, PRDX1, CHD5, SH3GL3, PTPRD, DNAJC3, CTTNBP2, XYLT1, GLA, CGN, GAB2, IGFBP7, SLC35D1, RCAN3, GANAB, BUB1B, GALNT7, F12, ZBED2, FAIM, ERLIN1, LKAAEAR1, CDK14, G6PC3, SLC35F5, TGFBRAP1, TGIF2, MTF2, GALK1, BIRC5, CLEC11A, PIGU, NCAPG2, CEBPD, SUV39H2, LRCH1, PACC1, LRRFIP1, TIGAR, UNC80, UTRN, EHD4, TNFSF10, NKX2-3, MTDH, BAALC, GIT2, ZNF618, RIMBP3B, CENPM, SBF2, ARHGAP30, SPMIP5, RAB29, IL12A, HOXA9, DZIP3, SLC25A24, SLC39A11, SMURF2, HCLS1, CCNF, PAQR5, PRODH, PIK3C2B, HTT, LGR6, ANXA6, RPN1, TTC7A, TIPIN, ITGAL, KIF24, FIGNL2, PACSIN3, PCNX2, LIMD2, ABCA2, ZEB1, TMEM97, LIMD1, ZBED3, SPC25, PTK7, ZNF98, ESYT3, KMO, PDIA6, RUNX2, TNFRSF10A, FEN1, ERMN, MYO1B, SERPIND1, DAPK2, HDC, ZNF326, BCL2, CEP72, TMEM243, MDFIC, BIN2, NRROS, SCN8A, LIMK1, PDIA3, CD7, COL16A1, MS4A3, ARHGAP22, ARL10, ZWINT, HAL, TLDC2, CRYGD, CD55, ZFP82, LPCAT1, RALGAPA2, CNNM4, SDK1, LRRC49, TGFBR3, RUNX1, WDR72, PIK3R6, PGM5, BUB1, RASGRP4, SIGLEC10, CHST11, HYAL3, GRB2, QTRT2, P4HB, BEND5, LMTK1, LCTL, SCN9A, DUSP10, CARD6, CLINT1, SORL1, PLS3, PRKAG2, TBC1D10C, TERT, SETMAR, ARPC1B, NUSAP1, RASAL3, HPDL, SERPINB1, PDIA4, LIMCH1, STAC3, ZNF280C, CKS1B, GARIN5A, FBXO33, APOL6, DZIP1, SLC45A3, CLC, IMPA1, ZBTB47, LAPTM4B, AGMAT, NLRC3, TENT5A, LGALS9C, FKBP10, PDGFRB, CTSG, MAP4K2, FSCN1, SH2D1A, SLC10A7, TMC3, RASGRP3, ARHGDIA, SPINT1, CKAP4, FZD1, BTN3A2, CFH, CHAF1B, ADCY3, CDCA7, BRI3BP, RTKN2, EPM2A, MYO9B, GMIP, ZNF257, FLI1, MAP3K14, CENPL, CHPF, PRSS23, SYNJ2, CYLD, PTPN18, FERMT1, SETD7, TMEM185B, ANP32A, RAB11FIP5, ALDH1L2, USP46, SLC10A5, PDZD2, BTN3A3, TMEM121, CCR5, DNAJB5, ACOX2, GDF1, LCP2, ATL3, PHKA1, ANKS6, MESD, WAS, WDFY3, ANG, HLA-DRB1, LHX6, HMBOX1, NIBAN1, LMNB1, ST6GAL2, COLGALT2, CAMK2G, PDE7B, SYDE1, NINJ1, AGAP2, ENTPD4, GNA15, SKP2, TTK, GAPT, SACK1G, SAMHD1, HRH2, PGM1, PEG3, CNPY2, FMNL1, ACVRL1, SIGLEC15, PGM3, TMSB15B, RAB8A, SNAI3, ABCD3, ACE, STAP1, XRCC2, CD83, NRG4, SURF4, RAB8B, PTPRO, AK2, L2HGDH, SVIL, FCRLA, SULT1B1, CEP170B, VAMP8, BLM, AHR, NCALD, GNAI1, SERPINB10, KLHDC7B, RANGAP1, KCNG2, ELOVL3, NLN, SGO2, CMTM7, ATP9A, ASPN, NR4A3, DYSF, DYRK2, ZNF804A, NUCKS1, PRKACB, AFF3, FICD, RHOBTB2, KLF12, SLC25A19, LARGE1, PECAM1, NBEA, KIAA1549, DENND1C, IL18R1, ATXN1, ARID5B, CHRNA5, PCSK5, DST, SMARCC1, CPA3, PRKCE, MYDGF, AVP, JPH1, NLRP7, RAB37, CNPY3, KIAA0040, VTA1, ITPKA, CHEK1, TIAM1, ADGRG6, EXOSC3, KNL1, SCARB1, SKA3, GLMN, CCNQ, ENO1, GUSB, ERAP2, SNX10, HSPA13, TIE1, FOXJ1, GBA1, DENND1B, ETS1, TMEM87A, SELL, FBP1, FLT3, OAF, UCK2, HTR1B, PDLIM2, FAR2, C1QTNF4, ZNF480, RAB32, PPP1R3D, NLRP3, LDOC1, PTGER4, RCC2, CD300C, LPGAT1, HNRNPA3, UGT3A2, FAM107B, TMEM163, TNFRSF4, MOCS1, POLR3K, STK4, EPHA1, NUDT5, MGAT5, MARVELD1, HLA-DPA1, ZBTB12, RAD51, TRIM2, HS6ST1, MPO, VIM, TACC3, MPZ, NLRC5, TRIO, TBC1D16, CHORDC1, CHRFAM7A, PGAM4, SPTAN1, SSR1, CERK, VCAN, MYADM, GORAB, TRIM38, VDAC1, SLC29A4, ACACA, PTPN13, ZNF786, NEK6, SLC16A3, FRMD6, CD84, HNRNPA2B1, ETV5, TPK1, TMED8, NICOL1, EVA1B, SCAPER, DTX4, ZNF695, SLC16A14, TMEM150B, SPOCK3, IKZF3, PIK3CG, PHF19, CALHM6, MEF2C, KLHL6, MAMDC2, TLR4, ZNF879, GHRL, GNB1, NOMO3, CD300LF, CAMKK2, LOXL1, QTGAL, GPR141, MEST, AHDC1, LRIG1, ERAP1, DOCK3, RTP4, SLC5A6, VWA1, RAC3, HOPX, PNMA3, RAB3D, GPD2, CDH2, CDC25B, ZNF107, SMIM14, LYRM1, DNTT, RNASE4, AKT3, ZNF827, TTLL7, NIN, UBE2N, HMMR, SLC15A2, TRIM26, DCTPP1, LYNX1, MAML3, BCL3, THBS4, SLCO3A1, ARHGAP45, ITPRIPL1, MYH15, ADPRH, FGFBP3, SPAG1, ACOT7, S1PR4, DNMT3B, CDRT4, ZFTA, ZNF101, RTL5, CLIP1, ITGA9, PPP1R13B, ABCB1, PODXL, RACGAP1, SNRPD1, PYHIN1, ZYX, CD109, PROM1, CHSY1, GAMT, LRP3, DEPDC5, CALHM2, POGK, PXMP2, ADCYAP1, TXNDC15, RAB34, ZSCAN23, PRRT4, PDE4B, PLPP1, RFTN1, CLEC9A, DUSP15, SLC39A7, RABEPK, CALN1, MYBL1, KIF4A, MDGA2, TAF5, LTK, GFI1, MYCBP2, ELANE, SHQ1, N4BP2, DCPS, KHDRBS2, CXorf38, CPD
Column: NIHMS866513-supplement-supp_table4.xlsx-DownRNA_all-Gene_Symbol; NIHMS866513-supplement-supp_table2.xlsx-Downregulated_A0vsA5-Gene_Symbol

Paper: PMC5771482 (part 4 of 9)
